Paper: PMC13034595
Gene lists read by software from the paper's tables and supplementary files (Rummagene). Names were converted to human gene symbols, whatever the organism studied; row order is not kept.

Column: 13073_2026_1611_MOESM2_ESM.xlsx-Table_S2_NMD-AAAS
Genes (1106): AARS1 AARS2 ABAT ABCA1 ABCB7 ABCD1 ABHD12 ABHD16A ABHD5 ACAD9 ACADM ACADVL ACBD5 ACBD6 ACER3 ACO2 ACOX1 ACP5 ACTA1 ACTB ACTC1 ACTN2 ADAMTS10 ADAMTS15 ADAR ADCY5 ADCY6 ADGRG1 ADGRG6 ADPRS ADSS1 AFG2B AFG3L2 AGL AGRN AGTPBP1 AGXT AHI1 AIFM1 AIMP1 ALDH18A1 ALDH3A2 ALDH5A1 ALDOA ALG1 ALG11 ALG12 ALG14 ALG2 ALG3 ALG6 ALG8 ALG9 ALS2 AMFR AMPD1 AMPD2 ANG ANO10 ANO3 ANO5 ANTXR2 ANXA11 AP1S2 AP4B1 AP4E1 AP4M1 AP4S1 AP5Z1 APOA1 APP APTX AR ARFGEF3 ARG1 ARL13B ARL6IP1 ARMC9 ARSA ARX ASAH1 ASCC1 ASCC3 ASL ASPA ASXL1 ATAD3A ATCAY ATG7 ATL1 ATL3 ATM ATN1 ATP13A2 ATP1A1 ATP1A2 ATP1A3 ATP2A1 ATP2B3 ATP5MC3 ATP6AP1 ATP6V0A1 ATP6V0A2 ATP7A ATP7B ATP8A2 ATXN1 ATXN10 ATXN2 ATXN3 ATXN7 AUH B3GALNT2 B3GALT6 B3GAT3 B3GLCT B4GALNT1 B4GALT1 B4GALT7 B4GAT1 B9D2 BAG3 BBS1 BCAP31 BCAS3 BCKDHB BCS1L BEAN1 BET1 BICD2 BIN1 BLOC1S1 BLTP1 BOLA3 BRF1 BSCL2 C19orf12 C2CD3 C2orf69 C9orf72 CA8 CACNA1A CACNA1E CACNA1G CACNA1S CACNA2D2 CACNB4 CAD CADM3 CAMK4 CAMTA1 CAPN1 CAPN3 CASK CAV3 CAVIN1 CBY1 CC2D2A CCNF CD59 CENPF CEP104 CEP290 CEP41 CFAP276 CFL2 CHAT CHCHD10 CHCHD2 CHKB CHMP1A CHMP2B CHRNA1 CHRNB1 CHRND CHRNE CHRNG CHST14 CHST3 CHST6 CHSY1 CIC CILK1 CLCN1 CLCN2 CLDN11 CLDN5 CLN3 CLN5 CLN6 CLP1 CLPB CLPP CNBP CNTNAP1 COA7 COA8 COASY COG1 COG4 COG5 COG6 COG7 COG8 COL12A1 COL13A1 COL25A1 COL4A1 COL4A2 COL6A1 COL6A2 COL6A3 COLGALT1 COLQ COQ2 COQ4 COQ7 COQ8A COX10 COX15 COX20 COX6A1 COX6A2 CP CPLANE1 CPOX CPT1C CPT2 CRB2 CRLF1 CRPPA CRYAB CSF1R CSGALNACT1 CSPP1 CSTB CTBP1 CTC1 CTDP1 CTNNB1 CTSA CTSF CWF19L1 CYP27A1 CYP2U1 CYP7B1 D2HGDH DAB1 DAG1 DAGLA DARS1 DARS2 DBH DCAF17 DCTN1 DDB2 DDC DDHD1 DDHD2 DDX3X DDX59 DEGS1 DES DGUOK DHCR24 DHCR7 DHDDS DHFR DHTKD1 DHX9 DKC1 DLAT DLD DLG4 DMD DMPK DNAJB2 DNAJB4 DNAJB6 DNAJC12 DNAJC19 DNAJC3 DNAJC5 DNAJC6 DNAJC7 DNM2 DNMT1 DOCK3 DOK7 DOLK DPAGT1 DPM1 DPM2 DPM3 DPYD DPYSL5 DRP2 DST DTNA DYNC1H1 DYSF EARS2 EBF3 EBP ECEL1 ECHS1 EDEM3 EGR2 EIF2AK2 EIF2B1 EIF2B2 EIF2B3 EIF2B4 EIF2B5 ELOVL1 ELOVL4 ELP1 EMD ENO3 ENTPD1 EOGT EPG5 EPM2A EPRS1 ERBB3 ERBB4 ERCC4 ERCC5 ERCC6 ERCC8 ERGIC1 ERLIN1 ERLIN2 ESAM ETFA ETFB ETFDH ETHE1 EVC EVC2 EXOC3L2 EXOSC3 EXOSC8 EXOSC9 EXT1 EXT2 FA2H FAH FAM20C FAR1 FARS2 FARSA FARSB FBLN5 FBN2 FBXL4 FBXO7 FDX2 FEM1C FGD4 FGF14 FGFR2 FGFR3 FHL1 FICD FIG4 FILIP1 FITM2 FKBP10 FKBP14 FKRP FKTN FLAD1 FLNA FLNB FLNC FLVCR1 FLVCR2 FMR1 FOLR1 FOXG1 FOXP2 FOXRED1 FRMD5 FTL FUCA1 FUS FUT8 FXN FXR1 G6PC3 GAA GALC GALNT2 GALNT3 GAN GARS1 GBA1 GBA2 GBE1 GBF1 GCDH GCH1 GDAP1 GEMIN5 GFAP GFM1 GFPT1 GGPS1 GIPC1 GJA1 GJB1 GJC2 GLA GLB1 GLDN GLE1 GLI3 GLRA1 GLRB GLRX5 GLS GM2A GMPPA GMPPB GNAL GNAO1 GNB1 GNB4 GNE GOLGA2 GORAB GOSR2 GPAA1 GPT2 GRID2 GRIN1 GRM1 GRN GSN GTPBP2 GYG1 GYS1 HACD1 HACE1 HADHA HADHB HARS1 HCFC1 HECTD4 HECW2 HEPACAM HEXA HEXB HIBCH HIKESHI HINT1 HK1 HMBS HMGCR HNRNPA1 HNRNPA2B1 HNRNPDL HNRNPH1 HPCA HPDL HPRT1 HSD17B10 HSD17B4 HSPB1 HSPB8 HSPD1 HSPG2 HTRA1 HTRA2 HTT HYCC1 HYLS1 IARS2 IBA57 IFIH1 IFT74 IGHMBP2 IMPDH2 INF2 INPP5E INPP5K INTS11 IRF2BPL IRF6 ISCA1 ISCA2 ISCU ISG15 ITGA7 ITM2B ITPR1 ITPR3 IVD JAG2 JAM3 JPH3 KAT6B KBTBD13 KCNA1 KCNA2 KCNC3 KCND3 KCNJ10 KCNJ2 KCNK3 KCNMA1 KCNN2 KCNQ2 KCTD17 KDM5C KIAA0586 KIAA0753 KIDINS220 KIF1A KIF1C KIF21A KIF5A KIF7 KLHL40 KLHL41 KLHL7 KMT2B KPNA3 KY L1CAM L2HGDH LAMA1 LAMA2 LAMB1 LAMP2 LARGE1 LARS2 LDB3 LDHA LETM1 LGI3 LGI4 LIG3 LITAF LMNA LMNB1 LMOD3 LMX1B LPIN1 LRP12 LRP4 LRPPRC LRRK2 LRSAM1 LYRM7 LYST MACF1 MAG MAGEL2 MAGT1 MAN1B1 MAOA MAP3K20 MAPK8IP3 MAPT MATR3 MCM3AP MCOLN1 MECR MED12 MED27 MEF2C MEGF10 MFN2 MGAT2 MICU1 MINPP1 MKS1 MLC1 MLIP MMACHC MME MMUT MOGS MORC2 MPDU1 MPI MPLKIP MPV17 MPZ MRE11 MSTO1 MT-ATP6 MT-ATP8 MT-CO1 MT-CO2 MT-ND1 MT-ND6 MTCL1 MTFMT MTHFR MTM1 MTMR2 MTRFR MTTP MUSK MVK MYBPC1 MYH14 MYH2 MYH3 MYH7 MYH8 MYL1 MYL2 MYMK MYO18B MYO9A MYOD1 MYORG MYOT MYPN NAA60 NAGA NALCN NAXD NAXE NDC1 NDRG1 NDUFA1 NDUFA10 NDUFA12 NDUFA2 NDUFAF1 NDUFAF2 NDUFAF3 NDUFAF5 NDUFAF6 NDUFS1 NDUFS2 NDUFS4 NDUFS7 NDUFS8 NDUFV1 NEB NEFH NEFL NEK1 NEK9 NEMF NFASC NFU1 NGF NGLY1 NHLRC1 NIPA1 NKX2-1 NKX6-2 NOP56 NOTCH3 NPC1 NPC2 NPHP1 NPHP3 NPTX1 NRROS NSRP1 NT5C2 NTRK1 NUBPL NUP188 NUP54 NUS1 OBSCN OCLN OFD1 OGDHL OPA1 OPA3 OPHN1 OPTN ORAI1 PABPN1 PACS2 PAFAH1B1 PAH PANK2 PARK7 PAX6 PAX7 PCCA PCCB PCYT2 PDE10A PDE2A PDGFB PDGFRB PDHA1 PDHX PDK3 PDP1 PDXK PDYN PET100 PEX1 PEX10 PEX11B PEX12 PEX13 PEX14 PEX16 PEX19 PEX2 PEX26 PEX3 PEX5 PEX6 PEX7 PFKM PFN1 PGAM2 PGAP2 PGAP3 PGK1 PGM1 PGM3 PHKA1 PHOX2B PHYH PI4KA PIBF1 PIEZO2 PIGA PIGB PIGL PIGM PIGN PIGO PIGS PIGT PIGV PIGW PINK1 PIP5K1C PITRM1 PLA2G6 PLEC PLEKHG5 PLOD1 PLOD2 PLP1 PMM2 PMP2 PMP22 PMPCA PMPCB PNKD PNKP PNPLA2 PNPLA6 PNPT1 POGLUT1 POLG POLG2 POLR1C POLR3A POLR3B POMGNT1 POMGNT2 POMK POMT1 POMT2 POPDC1 POPDC3 POR POU4F1 PPFIBP1 PPOX PPP2R2B PPP2R5D PRDM12 PRDM13 PRDX3 PRG4 PRKAG2 PRKCG PRKN PRKRA PRNP PRPS1 PRRT2 PRX PSAP PSEN1 PSEN2 PTEN PTF1A PTPN11 PTRH2 PTRHD1 PTS PUM1 PYCR2 PYGM PYROXD1 QDPR RAB11B RAB39B RAB3GAP2 RAB7A RAPSN RARS1 RARS2 RBCK1 REEP1 REEP2 RELN RETREG1 RFC1 RFT1 RIPK4 RNASEH2A RNASEH2B RNASEH2C RNASET2 RNF170 RNF216 RNF220 ROBO3 RORA RPGRIP1L RPIA RRM2B RTN2 RXYLT1 RYR1 RYR3 SACS SAMD9L SAMHD1 SARS1 SBF1 SBF2 SCAF4 SCARB2 SCARF2 SCLT1 SCN10A SCN11A SCN1A SCN2A SCN4A SCN8A SCN9A SCO1 SCO2 SCP2 SCYL1 SDHA SDHAF1 SDHB SEC23B SELENON SEPSECS SEPTIN9 SERAC1 SETX SGCA SGCB SGCD SGCE SGCG SH3TC2 SHQ1 SIGMAR1 SIL1 SKI SLC12A6 SLC16A2 SLC17A5 SLC18A2 SLC18A3 SLC19A3 SLC1A3 SLC1A4 SLC20A2 SLC22A5 SLC25A1 SLC25A12 SLC25A15 SLC25A19 SLC25A4 SLC25A46 SLC29A3 SLC2A1 SLC30A10 SLC30A9 SLC35A1 SLC35A2 SLC35A3 SLC35C1 SLC35D1 SLC37A4 SLC39A14 SLC39A8 SLC44A1 SLC52A2 SLC52A3 SLC5A6 SLC5A7 SLC6A3 SLC6A8 SLC6A9 SLC9A1 SLC9A6 SMAD3 SMAD4 SMCHD1 SMN1 SMPD4 SMPX SNAP25 SNCA SNX14 SOD1 SORD SOX10 SPART SPAST SPEG SPG11 SPG21 SPG7 SPR SPTAN1 SPTBN2 SPTBN4 SPTLC1 SPTLC2 SQSTM1 SRD5A3 SS18L1 SSR4 ST3GAL3 ST3GAL5 STAC3 STIM1 STN1 STT3A STUB1 SUCLA2 SUCLG1 SUFU SUMF1 SUOX SURF1 SYNE1 SYNGAP1 SYNJ1 SYT1 SYT2 TACO1 TAF1 TAF8 TAMM41 TANGO2 TARDBP TARS2 TBC1D23 TBC1D24 TBK1 TBP TCAP TCTN1 TCTN2 TCTN3 TDP1 TDP2 TECPR2 TFG TGFB2 TGFB3 TGFBR1 TGFBR2 TGM6 TH THAP1 THAP11 THG1L TIA1 TIMM8A TINF2 TK2 TMEM106B TMEM107 TMEM138 TMEM151A TMEM165 TMEM216 TMEM218 TMEM231 TMEM237 TMEM240 TMEM63A TMEM63C TMEM67 TNNC2 TNNI2 TNNT1 TNNT3 TNPO3 TOE1 TOGARAM1 TOR1A TOR1AIP1 TPK1 TPM2 TPM3 TPP1 TRAPPC11 TRDN TREM2 TREX1 TRIM2 TRIM32 TRIP4 TRPA1 TRPV4 TSEN2 TSEN34 TSEN54 TSFM TSPOAP1 TTBK2 TTC19 TTN TTPA TTR TUBA1A TUBA4A TUBB2B TUBB3 TUBB4A TUFM TUSC3 TWNK TXNDC15 TYMP TYROBP UBA1 UBA5 UBAP1 UBQLN2 UBTF UCHL1 UFM1 UNC45B USP18 VAC14 VAMP1 VAMP2 VAPB VCP VIPAS39 VLDLR VMA12 VMA21 VMA22 VPS11 VPS13A VPS13B VPS13D VPS16 VPS33B VPS35 VPS41 VPS4A VPS53 VRK1 VWA1 WARS1 WARS2 WASHC5 WDR45 WDR45B WDR73 WDR81 WFS1 WNK1 WWOX XK XPA XPC XPR1 XRCC1 XYLT1 XYLT2 YARS1 YIF1B YY1 ZC4H2 ZFHX3 ZFYVE26 ZMPSTE24 ZSWIM6

Column: 13073_2026_1611_MOESM2_ESM.xlsx-Table_S9_IEM-AARS1
Genes (1092): AARS2 AASS ABAT ABCB7 ABCC8 ABCD1 ABCD4 ABHD12 ABHD16A ABHD5 ACACA ACAD8 ACAD9 ACADM ACADS ACADSB ACADVL ACAT1 ACBD5 ACER3 ACO2 ACOX1 ACSF3 ACY1 ADA ADAR ADCK2 ADCY5 ADK ADPRS ADSL ADSS1 AFG2A AFG2B AFG3L2 AGA AGK AGL AGO1 AGPS AGTPBP1 AGXT AHCY AIFM1 AIMP1 AIMP2 ALAD ALAS2 ALDH18A1 ALDH1L2 ALDH3A2 ALDH4A1 ALDH5A1 ALDH6A1 ALDH7A1 ALDOA ALDOB ALG1 ALG11 ALG12 ALG13 ALG14 ALG2 ALG3 ALG6 ALG8 ALG9 ALKBH1 ALMS1 ALPL ALS2 AMACR AMN AMPD1 AMPD2 AMT ANO10 ANTXR2 AP1S1 AP3B1 AP3D1 AP5Z1 APOO APRT ARF3 ARG1 ARL3 ARNT2 ARSA ARSB ARSK ASAH1 ASL ASNS ASPA ASS1 ASXL3 ATAD3A ATAD3B ATAD3C ATIC ATP11A ATP13A2 ATP1A1 ATP1A3 ATP2B1 ATP2B2 ATP5F1A ATP5F1B ATP5F1D ATP5F1E ATP5MC3 ATP5MK ATP5PO ATP6AP1 ATP6V0A2 ATP7A ATP7B ATP9A ATPAF2 AUH B3GALNT2 B4GALNT1 B4GALT1 B4GALT7 BBOX1 BCAP31 BCAT2 BCKDHA BCKDHB BCKDK BCS1L BICRA BICRAL BLOC1S3 BLOC1S6 BOLA3 BSCL2 BTD C19orf12 C1QBP C2orf69 CA5A CACNA1A CACNA1E CACNA1S CAD CAMLG CAMSAP1 CARS1 CARS2 CAT CBLIF CBS CCDC174 CCDC88C CD320 CEP89 CERS1 CHCHD10 CHKA CHKB CIAO1 CISD2 CLCN2 CLCN6 CLCN7 CLDN11 CLDN16 CLN3 CLN5 CLN6 CLN8 CLPB CLPP CLPX CLTC CLTRN CMPK2 CNKSR2 COA3 COA5 COA6 COA7 COA8 COASY COG1 COG2 COG3 COG4 COG5 COG6 COG7 COG8 COLGALT1 COQ2 COQ4 COQ5 COQ6 COQ7 COQ8A COQ9 COX10 COX11 COX14 COX15 COX16 COX18 COX20 COX4I1 COX4I2 COX5A COX6A1 COX6A2 COX6B1 COX7B COX8A COXFA4 CP CPOX CPS1 CPT1A CPT2 CRAT CRLS1 CRNKL1 CRPPA CSF1R CTCF CTH CTNS CTSA CTSD CTSF CTSK CTU2 CUBN CWF19L1 CYC1 CYP7B1 D2HGDH DARS1 DARS2 DBH DBT DCAF17 DDC DDOST DEGS1 DGAT1 DGUOK DHCR24 DHCR7 DHDDS DHFR DHODH DHPS DHTKD1 DIAPH1 DKC1 DLAT DLD DMGDH DNA2 DNAJC12 DNAJC19 DNAJC3 DNAJC30 DNAJC5 DNM1L DOHH DOLK DPAGT1 DPM1 DPM2 DPM3 DPYD DPYS DTNBP1 DTYMK EARS2 EBF3 EBP ECHS1 ECM1 ECSIT EDEM3 EIF2B1 EIF2B2 EIF2B3 EIF2B4 EIF2B5 ELAC2 ELOVL4 ELOVL5 ENO3 EPG5 EPHX1 EPM2A EPRS1 ERAL1 ERCC2 ERCC6 ESAM ETFA ETFB ETFDH ETHE1 EXOSC3 EXOSC5 EXOSC8 EXT2 FA2H FAH FAM149B1 FAR1 FARS2 FARSA FARSB FASTKD2 FBP1 FBXL4 FBXO11 FBXW7 FCSK FDFT1 FDX2 FDXR FECH FH FIG4 FLAD1 FMO3 FOLR1 FOXI1 FOXRED1 FTCD FTL FUCA1 FUT8 FXN G6PC1 GAA GABBR2 GABRG2 GALC GALE GALK1 GALM GALNS GALNT2 GALNT3 GALT GAMT GARS1 GATB GATC GATM GBA1 GBA2 GBE1 GBF1 GCDH GCH1 GCK GCLC GCSH GET3 GET4 GFAP GFER GFM1 GFM2 GGT1 GJC2 GK GLA GLB1 GLDC GLRA1 GLRA2 GLRX5 GLS GLUD1 GLUL GLYCTK GM2A GMPPA GMPPB GNAO1 GNB1 GNE GNMT GNPAT GNPTAB GNPTG GNS GOLGA2 GOT2 GPHN GPR161 GPRC5B GRHPR GRIN2B GRN GSS GSX2 GTPBP3 GUSB GYG1 GYG2 GYS1 GYS2 HAAO HACE1 HADH HADHA HADHB HAL HARS1 HCFC1 HECW2 HEPACAM HERC2 HEXA HEXB HGD HGSNAT HIBCH HIKESHI HK1 HLCS HMBS HMGCL HMGCS2 HOGA1 HPD HPDL HPRT1 HPS1 HPS3 HPS4 HPS5 HPS6 HSD17B10 HSD17B4 HSPD1 HSPE1 HTRA2 HYAL1 HYCC1 HYOU1 IARS1 IARS2 IBA57 IDH2 IDH3A IDI1 IDS IDUA IER3IP1 IFIH1 INPP5K INSR INTS11 IRF2BPL ISCA1 ISCA2 ISCU ITPA ITPR1 IVD JAG1 JAM2 KARS1 KCNA4 KCNJ11 KCNK3 KGD4 KIF5A KYNU L2HGDH LAMA1 LAMP2 LARS1 LARS2 LBR LDHA LETM1 LHX4 LIAS LIG3 LIPA LIPE LIPT1 LIPT2 LMBRD1 LMBRD2 LNPK LONP1 LPIN1 LRP2 LRPPRC LSM11 LYRM4 LYRM7 MADD MAG MAGED2 MAGEL2 MAGT1 MAL MAN1B1 MAN2B1 MAN2C1 MANBA MAOA MAPK8IP3 MAT1A MBD5 MBOAT7 MCAT MCCC1 MCCC2 MCEE MCM7 MCOLN1 MDH1 MECP2 MECR MED22 MED27 MFF MFN2 MFSD8 MGAT2 MGME1 MICOS10 MICOS13 MICU1 MICU2 MIEF2 MIPEP MLC1 MLPH MLYCD MMAA MMAB MMACHC MMADHC MMS19 MMUT MOCOS MOCS1 MOCS2 MOCS3 MOGS MORC2 MPC1 MPDU1 MPI MPV17 MRM2 MRPL12 MRPL24 MRPL3 MRPL38 MRPL39 MRPL44 MRPL57 MRPS14 MRPS16 MRPS2 MRPS22 MRPS23 MRPS25 MRPS34 MRPS7 MSL2 MSL3 MSTO1 MTFMT MTHFD1 MTHFR MTO1 MTPAP MTR MTRFR MTRR MTSS2 MVK MYH7 MYO5A MYORG NAA10 NADK2 NAE1 NAGA NAGLU NAGS NALCN NANS NARS1 NARS2 NAXD NAXE NBAS NDST1 NDUFA1 NDUFA10 NDUFA11 NDUFA12 NDUFA13 NDUFA2 NDUFA6 NDUFA8 NDUFA9 NDUFAF1 NDUFAF2 NDUFAF3 NDUFAF4 NDUFAF5 NDUFAF6 NDUFAF8 NDUFB1 NDUFB10 NDUFB11 NDUFB3 NDUFB6 NDUFB7 NDUFB8 NDUFB9 NDUFC2 NDUFS1 NDUFS2 NDUFS3 NDUFS4 NDUFS5 NDUFS6 NDUFS7 NDUFS8 NDUFV1 NDUFV2 NDUFV3 NEU1 NFASC NFE2L2 NFS1 NFU1 NGLY1 NKX6-2 NMNAT1 NOP10 NOTCH1 NOTCH3 NPC1 NPC2 NR4A2 NRCAM NRROS NSDHL NSRP1 NSUN3 NT5C3A NUBPL NUP188 NUP214 NUP62 NUS1 OAT OCRL OGDH OGDHL OPA1 OPA3 OPLAH OSTC OTC OXA1L OXCT1 OXR1 P4HTM PAH PAICS PAK1 PANK2 PARK7 PARS2 PAX7 PAXBP1 PC PCBD1 PCCA PCCB PCK1 PCK2 PCLO PCYT1A PDE10A PDE12 PDE2A PDHA1 PDHB PDHX PDK3 PDP1 PDSS1 PDSS2 PDXK PEPD PET100 PET117 PEX1 PEX10 PEX11B PEX12 PEX13 PEX14 PEX16 PEX19 PEX2 PEX26 PEX3 PEX5 PEX6 PEX7 PFKM PGAM2 PGAP2 PGK1 PGM1 PGM3 PHGDH PHKA1 PHKA2 PHKB PHKG2 PHYH PI4KA PIGA PIGM PIGN PIGO PIGQ PIGS PIGT PIGV PIGW PIK3R4 PITRM1 PLA2G6 PLAA PLP1 PMM2 PMPCA PMPCB PNP PNPLA2 PNPLA4 PNPLA6 PNPLA8 PNPO PNPT1 POLG POLG2 POLR1A POLR1C POLR3A POLR3B POLRMT POMGNT1 POMT1 PPA2 PPCDC PPCS PPFIBP1 PPM1K PPOX PPP1R15B PPP1R21 PPP2R1A PPP2R5D PPT1 PRKAG2 PRKN PRMT7 PRODH PRODH2 PRORP PRPS1 PRUNE1 PSAP PSAT1 PSPH PTCD1 PTCD3 PTRH2 PTS PURA PUS1 PUS7 PYCR1 PYCR2 PYGL PYGM PYROXD1 QARS1 QDPR QRSL1 RAB11B RAB18 RAB27A RAB3GAP1 RAB3GAP2 RALGAPA1 RANBP2 RARS1 RARS2 RBCK1 REPS1 RFT1 RMND1 RNASEH1 RNASEH2A RNASEH2B RNASEH2C RNASET2 RNF13 RNF213 RNF220 RNH1 RPIA RRM1 RRM2B RTN4IP1 RYR1 SAMHD1 SARS1 SARS2 SC5D SCAF4 SCN8A SCO1 SCO2 SCP2 SCYL1 SDHA SDHAF1 SDHAF2 SDHB SDHC SDHD SELENOI SEMA6B SERAC1 SF3B1 SFXN4 SGSH SHMT2 SHQ1 SIL1 SLC13A3 SLC16A1 SLC16A2 SLC17A5 SLC19A2 SLC19A3 SLC1A1 SLC1A4 SLC20A2 SLC22A12 SLC22A5 SLC25A1 SLC25A10 SLC25A12 SLC25A13 SLC25A15 SLC25A19 SLC25A20 SLC25A21 SLC25A22 SLC25A24 SLC25A26 SLC25A3 SLC25A32 SLC25A36 SLC25A4 SLC25A42 SLC25A46 SLC27A4 SLC2A1 SLC2A2 SLC2A9 SLC30A10 SLC30A5 SLC30A9 SLC31A1 SLC33A1 SLC35A1 SLC35A2 SLC35C1 SLC37A4 SLC38A3 SLC39A14 SLC39A4 SLC39A8 SLC3A1 SLC44A1 SLC46A1 SLC4A10 SLC4A11 SLC52A1 SLC52A2 SLC52A3 SLC5A1 SLC5A2 SLC5A7 SLC6A17 SLC6A19 SLC6A3 SLC6A8 SLC6A9 SLC7A2 SLC7A7 SLC7A9 SLC9A1 SLC9A7 SLIRP SMARCD1 SMG9 SMPD1 SMPD4 SMS SNAPC4 SNIP1 SNX14 SOD1 SOD2 SORD SPG7 SPR SPTBN4 SPTSSA SQOR SQSTM1 SRD5A3 SSBP1 SSR4 ST3GAL5 STAT2 STT3A STT3B STX3 STXBP5L SUCLA2 SUCLG1 SUFU SUGCT SUMF1 SUOX SURF1 SVBP SYT1 SZT2 TACO1 TAF1 TAF8 TALDO1 TAMM41 TANGO2 TAOK1 TARS2 TAT TBC1D20 TBCD TBCK TBL1X TCN1 TCN2 TDO2 TEFM TFAM TFE3 TH THAP11 THUMPD1 TIAM1 TIMM22 TIMM50 TIMM8A TIMMDC1 TK2 TKFC TKT TMEM106B TMEM126A TMEM126B TMEM163 TMEM165 TMEM184B TMEM240 TMEM260 TMEM63A TMEM65 TMEM70 TMLHE TMTC3 TNNI3 TOMM70 TOP3A TPI1 TPK1 TPP1 TPR TRAPPC11 TRAPPC12 TRAPPC2L TRAPPC9 TREX1 TRIAP1 TRIM37 TRIT1 TRMT1 TRMT10C TRMT5 TRMU TRNT1 TRPM6 TSEN54 TSFM TTC19 TTI1 TTPA TUBA1A TUBB TUBB2A TUBB3 TUBB4A TUBB4B TUFM TWNK TXN2 TYMP UBQLN2 UBTF UFM1 UMPS UNC80 UPB1 UQCC2 UQCC3 UQCRB UQCRC2 UQCRFS1 UQCRH UQCRQ UROC1 UROD UROS USP7 VAC14 VAMP2 VARS1 VARS2 VMA12 VMA21 VMA22 VPS11 VPS13C VPS13D VPS16 VPS33A VPS4A VPS50 VPS51 VPS53 WARS1 WARS2 WDR45 WDR45B WFS1 WIPI2 WWOX XDH XPR1 YARS1 YARS2 YIF1B YME1L1 ZBTB42 ZNF526 ZNHIT3

Column: 13073_2026_1611_MOESM2_ESM.xlsx-Table_S12_PEDHEP-ABCA1
Genes (170): ABCB11 ABCB4 ABCC2 ABCD3 ACOX2 ADK AGL AKR1D1 ALAS2 ALDOB ALG3 ALG6 ALG8 ALG9 ALMS1 AMACR ANKS6 ARG1 ASAH1 ASS1 ATP6AP1 ATP7B ATP8B1 BAAT BBS1 BCS1L CC2D2A CEP164 CEP290 CEP41 CEP83 CFTR CLDN1 COG2 COG4 COG5 COG6 COG7 CSPP1 CYP27A1 CYP7A1 CYP7B1 DCDC2 DGUOK DHCR7 DNAJB11 DNAJC21 DYNC2H1 DYNC2I1 DYNC2I2 DYNC2LI1 EFL1 EIF2AK3 FAH FBP1 FECH G6PC1 G6PD GALE GALT GANAB GATA6 GBE1 GDF1 GPD1 GPI GUCY2D GYS2 HAMP HFE HJV HNF1B HSD17B4 HSD3B7 IFT140 IFT172 IFT43 IFT52 IFT54 IFT56 IFT81 INPP5E INTU INVS JAG1 KIF12 KRT18 KRT8 LARS1 LIPA LRP5 LSR MMP15 MPI MPV17 MTTP MYO5B NBAS NEK1 NGLY1 NOTCH2 NPC1 NPC2 NPHP3 NR1H4 OFD1 PGM1 PHKA2 PHKB PHKG2 PKD1 PKD2 PKHD1 PKLR PLEC PMM2 POLG PPM1F PRF1 PRKCSH PYGL RINT1 RPGRIP1L SBDS SC5D SCYL1 SEC61B SEC63 SEMA7A SERPINA1 SKIC2 SKIC3 SLC10A1 SLC10A2 SLC25A13 SLC25A20 SLC27A5 SLC2A2 SLC37A4 SLC40A1 SLC51A SLC51B SLCO1B1 SLCO1B3 SMPD1 SRP54 TALDO1 TCTN2 TFAM TFR2 TJP2 TMEM107 TMEM216 TMEM67 TRMU TULP3 TWNK UGT1A1 UNC13D UNC45A USP53 VIPAS39 VMA12 VMA22 VPS33B WDR19 WDR35 WDR83OS XPNPEP3 ZFYVE19
